Paper: PMC12705458
Source: Rummagene, which extracts columns of genes from supplementary tables. Genes are given as human symbols even where the study used another organism, and not in the table's order.

Column: 43587_2025_1021_MOESM3_ESM.xlsx-Sheet1-gene_promoter
Genes (822): DGKI, FGF5, NPBWR1, NR2E1, TNFRSF8, NOS2, APC2, EPHA5, TRABD, IGF2, FIGLA, MAPT, TINCR, ELAVL4, ELOVL2, IGLON5, ACTC1, SOX11, TLX3, C19orf33, TRAK1, GJD2, POU4F3, CCK, XKR4, TBX5, SPOCK1, FSHR, FAM135B, ITGA8, KIAA1217, KLHL1, AMER2, PNPLA5, KCNK9, COMMD7, EVA1A, TMEM26, TRPS1, GABRA1, WT1, ADAMTS5, PCDHB15, TCERG1L, ALOX12, SLC23A1, ZFR2, GLRA1, PCDHAC1, NRN1, FGF3, PARP6, LRRC31, TSPYL5, KCNK10, UNC5D, OLFM3, CFAP46, MLNR, GSC2, ASIC2, DLGAP2, BHLHE23, BSX, LRRC38, SHE, PDPN, GPR6, ZKSCAN4, CCDC181, NKX1-1, CPEB1, KCNA5, SLC39A5, PCDH17, STAG3, GYPC, ARHGEF38, ZNF75A, ADGRA1, ZSWIM2, VAMP5, PCDHGB6, TBX20, SYT14, BARHL2, ADAMTS12, ZIC1, ZSCAN18, FZD10, GRIN2A, STMN2, SFRP1, DRD1, ELAVL3, NETO1, SOX17, TRPC7, UGT3A1, ZNF677, FEZF2, SLC6A11, ANKAR, TMPRSS3, C14orf39, FGF14, TMPRSS13, CA10, UNC80, FAM107A, TCF21, DPYSL4, COX4I2, SHISA2, KCNQ5, LRFN5, CACNG3, HTRA4, RXFP3, KCNIP4, ATXN7L1, PTHLH, TMEM132C, PIEZO2, TENM2, NALCN, FRZB, CABP7, CHAT, CDH9, FGD4, SLC6A17, PRDM8, NPAS4, SGK1, ZNF382, MADCAM1, REP15, FBLIM1, MSC, JAKMIP2, EID3, ACTA1, RIC3, THSD7B, SYNDIG1L, HTR1A, FAM167B, ADGRL3, PCDHGB1, PRR15L, GLRA3, KCP, MMP2, GRM1, S1PR3, DLX5, ROBO1, PSKH2, TIGD7, HOXC12, NAALAD2, TRH, UNC79, MOS, DSCAM, TACR3, PDE4B, HTR5A, PROKR2, FERD3L, RSPO2, PCDHB16, ZNF232, CD53, SKOR2, CNMD, PCDHA7, GABRG3, TBX18, ATP13A4, DKK2, LHX3, APBB1IP, C12orf42, LY6H, PDE4D, CYYR1, APCDD1L, RETREG1, RYR3, MEIOC, ZNF667, MYF5, GRIA2, MAGI2, SLC51B, TMEM132D, RIOK1, DEMA1, RAX, CIART, IRF4, PCDHA8, WNT2, DPYS, STAC, FIBIN, LEFTY1, FANK1, PCDHB7, CPT1B, IQCN, BAALC, NXPE4, ZNF671, FSIP2, PAX7, PTN, GAD2, DRGX, ZNF578, CCNA1, CHRNA4, PCDHA9, ADCYAP1, GPR139, KCNIP1, RAB25, TEKTL1, CCDC81, KIF25, TMEM132E, KCNA3, ANKS1B, CRYGD, NEUROD1, EVC2, GAS2, CRIP3, EPHX3, LGALS3BP, CLDN10, VSTM4, HMCN2, RIPPLY3, LTBR, ACSS3, MAJIN, ITLN1, TUBA3E, NDST1, RXFP4, CIDEA, HSD17B2, HS3ST3A1, CRMP1, KLK8, IZUMO1, NDRG4, SEPTIN9, ZIK1, FBXO39, MYO16, SLC24A4, CRISPLD1, ONECUT1, PHOX2A, SLC12A5, BDNF, SOX1, SCUBE1, FGF12, GCM2, SCNN1A, EFEMP1, OPCML, SLC18A3, SUSD2, B3GALT2, VSTM2B, WDR72, TMTC1, NHLH2, NKAIN4, VTN, SLC5A7, CHIA, SPARC, RGS7BP, GABRG2, DRD5, FOXD2, PCDH8, SPAG6, PTGFR, GRM2, ADAMTSL3, LDB2, COL9A1, ADAMTS10, CYB5R3, NGB, SMIM43, TRPC4, BARX1, FABP1, IHO1, HTR1E, PLA1A, CYP26C1, GABBR1, CDH8, SLC44A4, RIMS2, PCDH10, PLEKHG4, PCDHGA6, APOBEC4, PLEKHG6, CST5, EDNRB, TDRD10, MCHR2, MAMSTR, KIF12, CHST8, GABRB3, KCNH7, CDO1, PAQR6, ANKRD40CL, GNAL, ZNF875, AARD, PCDHGA7, SALL1, UCN, C10orf53, IRX1, PLB1, PDE4C, HOATZ, GHSR, FOXC2, CACNA1B, CSMD1, SEC31B, UGT3A2, CACNA1E, CDH10, CDA, PCDHA1, KLK11, PRDM13, CLEC14A, PTPN5, FUOM, SULT4A1, GRM6, KCNJ1, KCNA4, FUT9, LIN28A, NAV1, MYOD1, GPR26, MPDZ, AGAP3, PHOX2B, HYDIN, NPY, AJAP1, DOCK2, NRG1, FOXE1, ADRA1A, NUPR1, PCDHGB5, CMYA5, ZNF835, ODAD2, ZNF879, ST6GALNAC5, PCDHGB3, IRX4, CDC50B, PARP12, GRIK1, KAT2A, KRT8, GRIA1, KCNT2, LARP1, HECW1, NMBR, NOX4, ECEL1, LVRN, KRABD3, PCDHA13, KCNH5, CPM, ZSCAN1, SLC13A3, LYNX1, RHOBTB1, CAPSL, PCSK2, SLITRK1, TMEM91, INSYN2B, FLRT2, ST8SIA3, SYNPR, PCDHB9, PPP2R2C, QTMAN, SIGLEC6, POU4F2, GPC2, VSX1, OPRM1, SULF1, NXPH2, ESR1, INA, TAC1, CLEC2L, MOV10L1, PCDHA2, CHL1, LYPD5, EGR2, GPR83, HOXC13, C10orf71, LRRC4C, NGF, SST, SLC6A5, PCDHGA10, HLA-DPA1, PCDHA3, TMEM196, CHRNG, DEFB136, CLXN, NPFFR2, FAM3D, PCDHGB2, ADGRL4, NKX2-4, CDH18, ZNF732, WDR86, PRDM14, LSAMP, FOXI2, ZIC5, PROX2, PCDHGA5, PCDHGA9, PSAPL1, CNTNAP2, SCG5, KRT72, ZBTB38, KCNMB2, ISLR2, CCL20, RILP, ITIH5, NEFL, ZNF135, PFN3, SLC32A1, SLIT3, ADH6, IFNL4, GRIK3, ZSCAN5A, SYN3, UBXN6, APOM, LAMA1, AGBL4, ZNF418, BCAT1, FAT2, HES3, DAB1, BRINP1, PCDHGA12, SLC6A2, RGS22, CFAP161, HHIPL2, PCDHGA3, C11orf87, ACTL6B, ANKRD6, MAP9, LRRC3B, TPH2, GPR149, TSPAN8, LRRC49, HMGCL, SSUH2, CHODL, OPRK1, CHRM2, HMGCS2, TNNI3, EPHA10, WNT16, ZNF334, NKX2-6, RBMXL2, MAB21L1, AGXT, CALB1, SALL3, ZNF529, FOXL1, HRH1, DYNLT5, SLC35F4, PAX6, FAM13A, NPTX2, ERICH3, PCDHB11, SYBU, C1orf94, SMIM17, RNF186, CLVS2, SNTG1, CREB5, SORCS3, TFAP2A, RMDN2, UTF1, AOX1, CCDC68, ZSCAN12, PDZRN4, CALN1, GRIA4, TBX15, SCRG1, IL17RC, F11, PCP2, LHX8, ADAMTS20, SLFN13, SSTR5, COL1A2, CSGALNACT1, TUNAR, MMD2, ANKRD1, TVP23A, S100A14, PCDHAC2, PSORS1C1, FOXG1, AKAIN1, OLIG2, GALNTL6, OTP, DLEU7, SYCP1, ACAN, MAPK15, GABRG1, NRG3, ARHGAP24, GABRA5, ALPL, NELL1, ZFP42, SLFN12L, ATP10A, C2, HOXC10, SLC6A13, NEFM, SLC25A45, STK32B, PCDHA4, GPR88, SLC1A6, CERS3, PCDHGA2, C6orf118, PCDHGB7, NCAN, M1AP, FMO1, SPMIP5, FNDC7, SCGN, MDGA2, NT5C1A, RAB37, REM1, SPHKAP, DNALI1, UNC13A, OR2C3, NEUROD4, SIAH3, TCF15, ADRB3, DDX25, SLC13A5, ZIC4, NBEA, PCDHB4, OSMR, ARL5C, NKAPL, RNF20, PCDHGA1, PLPPR5, PTPRN, PCDHGB4, MEIOB, CPLX2, KCNAB1, MEIS2, COL11A1, ZNF454, P4HA3, SPEG, PPP1R1B, TRPC6, HTR3A, PCDHB12, CR1L, CBX5, LHCGR, GRIN1, PIGR, WIF1, MRPS21, ZNF385D, CACNG8, RIN2, PDE1C, HPSE2, FOXP2, PRKAR1B, RASGRF1, OLIG3, TMEM215, PDE10A, FAT4, MARCHF1, CBLN4, SIM1, ADGRL2, LEP, LHX5, DRC11, SMIM22, ZYG11A, GSX1, F7, FGF10, ATP1A2, C1QL2, B3GALT6, MIA2, SLC6A3, PHLDB2, ZNF229, CHGA, CARTPT, CEP15, C4BPB, CDHR2, SLC27A6, DBX2, NSD1, FLT4, CNTN1, ECRG4, KLRC1, GRM7, KLF11, MPPED1, ANKRD55, TTYH1, MEI1, ZNF300, ST8SIA5, BARHL1, TINAG, XDH, VSX2, GPR78, PCDHA6, CLIP4, KCNIP2, KRT81, NCAM2, PENK, GRP, CLEC2A, ASTN1, PLSCR2, CLVS1, ZNF560, DPP6, GOLT1A, GLT1D1, ACTN2, ANKRD34C, USP6, C8orf88, NRXN1, CCDC177, ZNF608, TPD52, MARCHF11, FREM3, RYR2, DSG3, CNTNAP5, AKAP12, ATP8A2, PCSK1, GLIPR1L1, SRRM4, FGFBP1, BEGAIN, HLA-C, ADAMTS16, PCDHGA11, PCDHA10, C12orf56, SLC5A8, ECT2L, ASB4, SUSD5, PCDHB1, ADCY8, KDR, PCDHB6, DCDC2C, TMEM108, SIX6, UNCX, PCDHB2, ZNF154, GBA3, ZNF606, PRDM10, S100A13, RIMKLB, CADM3, TRHDE, SLC39A2, ZNF814, KCNC1, MYF6, VSTM2A, RPH3A, TMPRSS12, MKX, PHACTR1, IRX6, CHRNB4, PCDHB14, PCDHA12, ARL9, PCDHGA8, SLC7A14, LHFPL4, GATA4, MTNR1B, GALNT9, PCDHB3, CDH17, ZNF177, KCNC2, HOXC11, ENPP2, PTPRR, ACSS2, THY1, GALNT17, CASR, INPP5J, PRLHR, SRD5A2, ANKRD30B, ADD3, TWIST1, NUPR2, SSTR4, PEX5L, LAMC3, BHMT, MTMR7, EMB, LRAT, OTX2, TCL1A, IL17REL, DBX1, PCDHB5, SHISA9, ESRRG, BNC1, CUX2, PCDHGA4

Column: 43587_2025_1021_MOESM4_ESM.xlsx-Expression_ACCAdrift_genes_CRCv-ensembl; 43587_2025_1021_MOESM4_ESM.xlsx-Expression_ACCAdrift_genes_CRCv-hgnc_symbol
Genes (519): EPHA5, NRN1, MEIS2, ESRRG, SPAG6, ACSS3, ADCYAP1, SIM1, TMEM26, SLC6A2, LRRC3B, FIGLA, POU4F3, OPRM1, ECRG4, SPEG, NKX2-4, MEI1, TRABD, IRX4, FLT4, CASR, FOXG1, GABBR1, GPR149, NPTX2, SULT4A1, GPR6, KCNQ5, ZNF418, PDE1C, EPHX3, ZNF135, KCNAB1, MEIOC, GCM2, TRH, MTNR1B, EGR2, NRXN1, ZNF229, LIN28A, ZNF835, GRM7, UNC80, HOXC13, ZNF232, GPR139, FAM107A, THSD7B, IRX6, C1orf94, ZIC4, PDPN, SHE, GRM2, SLC18A3, DPP6, ATP10A, STK32B, TCERG1L, THY1, CHL1, ADRA1A, CCK, TBX20, FAM135B, USP6, SIAH3, ATP8A2, KCNC1, CALB1, ECEL1, GHSR, HS3ST3A1, SEPTIN9, CDO1, TMEM108, GPR83, RGS22, WIF1, XKR4, IGF2, DLEU7, OTP, SLC12A5, PCSK2, CUX2, CLIP4, CACNA1B, NGB, MADCAM1, PRLHR, MAJIN, NEFL, KCNK9, NEUROD4, RGS7BP, CIDEA, KCNC2, CMYA5, SLC1A6, SLC5A8, WNT16, TCF21, BARHL2, PCDHGB3, TFAP2A, ZNF879, HMCN2, VSTM2B, BCAT1, OSMR, NKX2-6, BSX, ITGA8, GRIN2A, MMD2, ONECUT1, MARCHF1, TMTC1, HOXC12, ZSCAN1, SLFN12L, ZNF382, RASGRF1, FREM3, CHRM2, LRFN5, CSGALNACT1, SLC32A1, CRMP1, CDH9, PEX5L, BARX1, BHLHE23, ST8SIA3, PCDHB15, NCAN, PRDM14, MCHR2, LRAT, SYNDIG1L, APBB1IP, PLPPR5, ZSWIM2, LAMA1, FUT9, SLITRK1, KCNIP1, TLX3, SORCS3, CADM3, KCNA5, MKX, SGK1, ZNF385D, POU4F2, ACTN2, NDRG4, ZFP42, SLC6A5, SOX17, TDRD10, GALNTL6, IGLON5, SALL1, SLIT3, NALCN, ANKRD30B, LHX8, STAC, GRM6, SHISA9, SALL3, LYPD5, ZNF578, MLNR, FAT4, PCDHAC1, GAD2, BAALC, KCNK10, ZNF75A, TMEM196, PCDHGA2, TBX18, ZNF334, OPCML, ENPP2, PIGR, CNTNAP5, C10orf53, PCDHGA12, AMER2, TRPS1, NT5C1A, LY6H, CDH10, VSTM4, CACNG3, DBX1, SLC13A5, ZSCAN5A, S1PR3, ESR1, TNFRSF8, RIPPLY3, HLA-DPA1, AKAIN1, DCDC2C, KDR, DPYSL4, PRDM13, CYP26C1, ANKS1B, SYNPR, DAB1, RPH3A, GABRA5, ANKRD34C, FOXD2, ITIH5, MMP2, C12orf42, CDH8, GLT1D1, C1QL2, AKAP12, NUPR2, ZNF814, ZNF677, TRPC6, ST8SIA5, TIGD7, ROBO1, CNTNAP2, RXFP3, CCDC177, GRM1, PTPRR, MTMR7, NETO1, TUNAR, IRF4, GJD2, SPHKAP, KCNH7, ADAMTSL3, TWIST1, DLX5, ZIC5, CA10, SRD5A2, EDNRB, NRG3, TMEM215, LHX5, CR1L, PAX7, PENK, SCRG1, ZNF529, C12orf56, GALNT17, GABRA1, SFRP1, SLC13A3, SHISA2, RAX, HYDIN, ZNF606, ELAVL3, CFAP46, SLC5A7, SLC6A17, SPOCK1, BNC1, ELOVL2, ELAVL4, FERD3L, FIBIN, GSX1, RSPO2, CLDN10, NMBR, GRIA2, WDR86, CPLX2, DEMA1, NXPH2, CHST8, FSIP2, AOX1, FOXE1, C14orf39, TMEM132D, DKK2, CLVS2, MYOD1, REM1, VSTM2A, GRIK3, ADCY8, SLC6A3, OTX2, SRRM4, ADGRA1, ZSCAN12, ZSCAN18, EID3, ALOX12, NRG1, STMN2, BRINP1, PTGFR, NKAIN4, SLC24A4, EFEMP1, PTPRN, CCDC181, ZFR2, AARD, KCNIP4, TRPC4, OLIG3, FGF12, NPFFR2, CALN1, FBLIM1, ADAMTS5, SLC6A11, INA, FZD10, BARHL1, PCDH8, FLRT2, PTPN5, TSPYL5, SYT14, CHAT, ERICH3, LRRC38, LYNX1, PCDH10, NPY, SLC35F4, FGF5, OPRK1, ADAMTS10, ST6GALNAC5, LRRC4C, ADRB3, NKX1-1, NOX4, IZUMO1, GABRG1, ZNF667, TBX5, PDE4D, SLC7A14, ADGRL2, DPYS, SYCP1, LHCGR, ALPL, CHRNA4, CCNA1, GPR88, ISLR2, CHODL, NBEA, CARTPT, NGF, UTF1, TBX15, CLEC2L, RYR2, GAS2, PAX6, GRP, GRIK1, SOX1, GLRA3, MSC, HTR1E, FGF10, GALNT9, PIEZO2, PDE4B, KCNH5, SUSD5, SST, PNPLA5, PRDM8, ADAMTS16, RYR3, PCDHGA7, ZYG11A, PRKAR1B, ADGRL3, SLC27A6, GABRB3, GPR26, UNC5D, DGKI, DRGX, PCDHGB5, NAALAD2, HECW1, SCUBE1, WT1, KCNA4, CACNG8, RIC3, PHOX2A, KCNA3, SIX6, BDNF, LAMC3, DOCK2, GSC2, DRD5, TMEM132E, GYPC, CLVS1, TAC1, ZNF671, ZNF454, CFAP161, ACAN, HPSE2, EPHA10, SMIM17, KCP, VSX2, ZNF154, FEZF2, CRISPLD1, PPP2R2C, SYN3, PROKR2, GNAL, MAGI2, IRX1, MARCHF11, BEGAIN, KCNT2, TACR3, AJAP1, MEIOB, NEFM, CBLN4, CACNA1E, WNT2, KIAA1217, FBXO39, MOS, MAP9, FGF14, CNTN1, FGF3, FOXI2, VSX1, NCAM2, ZNF732, CPEB1, HTR5A, ADAMTS20, LVRN, APCDD1L, NPAS4, TCF15, NAV1, DLGAP2, SOX11, MPDZ, TTYH1, SLFN13, PCDHGA11, DBX2, ACTA1, CNMD, NR2E1, ZIC1, PDZRN4, ZIK1, OLIG2, LHFPL4, PTHLH, HES3, UNCX, TRHDE, NELL1, FOXC2, C8orf88, HTR1A, ZNF608, DRD1, TMEM132C, MPPED1, C11orf87, LHX3, DSCAM, CABP7, GRIA4, UGT3A2, SNTG1, PCDH17, ASTN1, GATA4, EVC2, UCN, KRABD3, RIMS2, ADAMTS12, MDGA2, FOXL1, SEC31B

Column: 43587_2025_1021_MOESM5_ESM.xlsx-CorrelationWithHMG_cancer_Aging-Unnamed_1
Genes (529): CDK17, ASPSCR1, RRM2B, CUL5, MED24, CCDC170, GPBP1, AAAS, APBA3, STAG2, ARMC8, GRK2, RNF26, DCUN1D4, GNPDA2, URI1, GINM1, WDR44, KCTD19, ACTR6, FEM1B, PPM1A, SMPD4, MIPOL1, FHIP2A, INTS9, ELK1, TLK1, ZNF268, TVP23B, PDE5A, ZHX1, UBTD2, CCNY, SP3, TAS2R43, SLC22A3, KLHDC1, KCNH5, SHARPIN, SENP6, SAMD8, EXOC5, UBE2K, ZNF148, MEF2C, GTF2A1, ERCC6L2, KCTD4, TNFSF4, EPS8L1, DMXL1, THUMPD1, TMEM167B, MFAP3L, HYAL3, DUS1L, SMAD4, RAP1A, ZMYM2, ANAPC4, RALGPS2, RIT1, ZNF347, CORIN, TBCEL, TP53I11, GOLGA8N, NOXO1, MDFIC, CHIC1, CCDC22, CLPX, AKT1S1, RHBDD3, MED25, CCPG1, PLEKHA3, RLIM, MCM2, CPNE1, MIB1, TARS2, ZNF24, ORAI1, CARS2, BNIP2, NEUROG2, ZBTB11, TMTC3, IFT88, PTBP1, ZNF705A, FOXP4, DNAJB14, KLHL20, ARID4A, EMC2, MMD2, INTS5, TELO2, VPS37C, NECAB1, TAB2, DENND6A, ITCH, CSNK1G3, ATP6V1C1, CACUL1, TRAP1, SLC9C2, GZF1, THOP1, EIF4E3, FASTK, UBP1, CBLL1, KPNA5, ZSCAN31, FZD6, ZNF155, GEM, RCOR3, GCFC2, U2AF2, TRMT1, LRWD1, PIGT, PCMTD1, BTBD1, FSD1L, SUGT1, NOAZFP, MSX2, SYNJ2BP, MIF, DCTN4, MIER1, FPGS, NFYB, PNPO, ZNF442, SPOCK3, SERINC1, WWP1, TAS2R46, TBL1XR1, TMEM259, CNTN6, PDF, FBXO28, ATL3, ALG1, LRIF1, CDC37, MTMR7, WDR24, IL22RA2, RANBP9, UCKL1, STYX, LIG4, OR8S1, STRN3, CFAP69, ZNG1B, RAB30, GTF2F2, ZNF189, PPP1CB, PCDH20, ZPLD1, CNOT6L, RUSF1, NEK7, SENP7, CCDC158, OSGIN2, EPCIP, IFT70A, UBXN2B, CREBRF, PPP3R1, ZNF426, HINT3, ZNF644, PRPF31, RUVBL2, USP8, RSPO2, IK, CIPC, PLEKHA5, SYF2, ZFP69, RNF146, BRAT1, PUM2, TCF12, RAB6A, EEFSEC, SCAMP3, WNT16, MCM7, SNRPA, ZNF776, DHRS13, KLHL28, MIIP, SRPK2, SOCS2, PJA2, HYCC2, RBM27, RAD23A, STXBP3, WDR97, PAQR4, VN1R1, PIK3C3, PPP6R3, RGPD1, BAG4, SIAH1, ATP6V0C, ITSN2, DPP8, IFT74, PTEN, MTPN, GPAA1, NELFCD, CSGALNACT2, MPP7, RTKN, DIS3, MRPL4, RASSF3, ALG3, ZMYM5, ZNF10, TRAPPC6B, SSBP2, XRCC3, DDX56, DNAJC27, GBE1, SNTG1, TBL3, HMGA1, GPR62, AP5Z1, SPIN1, ADAM15, PITRM1, RBPJ, IPO8, SLC35A2, UBE2G1, LOC102724200, MORC3, PDE8B, PUF60, TMEM65, GABPA, CWF19L2, ASIP, YIPF4, RNF11, MCM5, KPNA3, ELF5, VAMP4, SCAI, CFAP58, TAPT1, AEBP2, GPR22, ZNF441, AP4E1, FBXL17, LNPK, ABHD16A, SOCS5, ODAM, GABBR2, WNT5A, VPS41, EPHB2, UFL1, SGTA, DCAF6, POLR2E, AKNAD1, CHTF18, FCHO2, PHF20L1, FARSA, ZNF12, AGL, DESI2, PSMA8, CAPN11, MICU3, ATP13A2, ATG14, ZNF780B, ZNF598, INTS11, HS2ST1, TOPORS, ATE1, ASB8, UBA5, TONSL, ERBB4, USP5, TMF1, ZFP91, ATF2, RICTOR, GNA13, ANKRD44, SNX25, ENPP4, CERT1, RAB14, RB1CC1, ATAD1, SBK1, POLG, RBM14, REST, EFR3A, FYTTD1, STK25, HDAC9, POLD1, FUT9, HSD3B2, CYP17A1, OSBPL9, ZNF404, ZNF414, RHOXF1, PEMT, PAGR1, SETD3, TRMT2A, HTR6, NOC4L, DSTNP4, VPS37A, ZNF654, IRX2, SUZ12, METTL13, PELI1, NMBR, CALM1, RDH8, TRABD, UBE3A, ZBTB33, CAPN7, TERF1, ANKRD12, SLAIN2, PTPN4, NCBP2, ATXN7L2, LIPJ, TCEA1, STAC, ZC3H7A, ARK2N, ITGAV, PI15, MTF2, PPP1R2, ARHGAP5, SPIN2A, PURA, RNH1, DNAJC21, DORIP1, SAMD7, ZDHHC21, FAM170A, TNPO1, SOX14, BCAT2, WAC, ZIM2, LMBRD2, YTHDF3, MRPL38, SFXN2, RPS6KA5, VSX2, SPOPL, MEN1, BPNT2, EVI5, TXNIP, ZMYM6, AXDND1, RAD9B, BCHE, OSTM1, TNKS2, OGFRL1, GNAQ, TMX3, DYNC2I2, RC3H2, HSF1, KLF10, NELL1, MXI1, ZNF534, ESYT3, DCUN1D1, PPP4R2, ABHD17A, ADARB2, ZBTB2, PAXX, PIAS1, IMPG1, CABCOCO1, ZNF205, E2F1, FABP7, TEAD4, RAB18, LTC4S, PASD1, SDR9C7, ACAP2, SHISAL2B, ZNF451, PRRG1, RARB, CAMK2D, VCPIP1, PPP1R37, CCDC82, ANKRD13C, MOSPD2, DDX49, ARL8B, SHOC2, CLPB, PXK, ANKMY2, CXCL6, CLUL1, ZSCAN5B, CRTC2, PPP3R2, UGT2B11, CNKSR2, NSUN5, RPRML, BMI1, ARRDC4, DYNLT3, DRC11, TTLL4, KCNMB2, TMEM39B, OR13J1, CDC50A, MEI4, SCAMP1, ANXA10, SNX16, CSRNP3, PRPF19, WDR18, CHMP3, PAFAH1B2, ALG12, OSBPL1A, ZFYVE16, ARAF, ZNF225, BRWD1, HPSE2, DVL1, ZNF670, FAM222A, ZNF493, VAPA, FAM227B, PAPOLB, RPL3L, SECISBP2L, HES4, SNAPC3, MAP3K7, PKN2, MYO19, TOP3B, RAD17, SCLY, SYPL1, SGSM3, ZNF41, BLTP3B, CPEB2, BAP1, THOC6, GOLGA8O, SCAMP4, ASB5, USP12, FMR1, SLC22A13, RFXAP, KITLG, ZNF433, ZFAND5, THEM5, TBK1, NUP62, SOCS4, CHID1
